Paper: PMC11618686 (part 5 of 12)
Source: Rummagene, which extracts columns of genes from supplementary tables. Genes are given as human symbols even where the study used another organism, and not in the table's order.

Column: 42003_2024_7289_MOESM4_ESM.xlsx-Fig_2e_2_xls-gene_id
Genes (1195): ABHD14B ABI1 ABRACL ACAA1 ACSL1 ACTG1 ACTR2 ACTR3 ADA2 ADGRE3 ADISSP ADSS2 AHNAK AHR AKAP17A AKAP19 AKAP8L AKIRIN2 AKT1 ALYREF AMBRA1 AMD1 AMMECR1 ANKLE2 ANKRD12 ANKRD44 ANKRD49 ANXA2 AOAH AP3S1 AP5B1 APC APOBEC3A APOBEC3C APOBR APOL3 ARAP2 ARB2A ARF1 ARF3 ARF6 ARGLU1 ARHGAP15 ARHGAP26 ARHGAP30 ARHGAP4 ARHGAP45 ARHGDIA ARIH1 ARIH2 ARL11 ARL2 ARL4A ARL4C ARL6IP1 ARL8A ARMC9 ARMH1 ARPC1A ARPC1B ARPC3 ARPC4 ARPC5L ARRB2 ARRDC1 ARRDC2 ASAH1 ASAP1 ASCC2 ASGR1 ASL ASNSD1 ATF3 ATG16L2 ATG7 ATP11B ATP1B3 ATP2B1 ATP5F1D ATP5F1E ATP5MF ATP5MG ATP5PO ATP6V0B ATP6V0D1 ATP6V0E1 ATP6V1B2 ATP6V1E1 ATXN2L B3GNT2 BABAM1 BAIAP2L1 BASP1 BCAP29 BCAS3 BCL10 BCL2A1 BCL2L14 BCL3 BCL6 BCL7B BCL7C BEND6 BEST1 BHLHE40 BLCAP BLOC1S1 BLOC1S6 BLTP3B BLVRB BMX BNIP2 BNIP3L BORCS7 BORCS8 BRD2 BRD4 BRI3 BTG1 BTG2 BTN3A2 C14orf119 C22orf39 C5AR1 C9orf72 CA5B CALHM2 CALHM6 CALM2 CALR CAMK1D CAMLG CAPN7 CARD19 CARS1 CASP1 CBR1 CBX4 CCDC59 CCDC88C CCL3 CCL3L1 CCL3L3 CCL5 CCNL1 CCPG1 CCR1 CCR2 CD14 CD163 CD300C CD36 CD48 CD52 CD63 CD74 CD79B CD81 CD83 CD93 CDC42SE2 CDC50A CDH23 CDK12 CDK2AP1 CDKN1A CDKN1C CDKN2D CDV3 CEBPB CEBPD CEP350 CEP85L CERT1 CFAP298 CFDP1 CFP CHCHD1 CHCHD10 CHCHD3 CHD4 CHMP1A CHMP1B CHMP4B CHPT1 CHST11 CHTF8 CHURC1 CIAO2A CIAO2B CIRBP CITED4 CKAP2 CKLF CLEC2D CLEC4A CLVS1 CMC2 CMTM6 CNOT1 CNPY2 COA3 COA8 COG3 COLGALT1 COMMD3 COMMD6 COMMD7 COP1 COPB1 COPS5 COPS9 COQ10B CORO7 COTL1 COX14 COX17 COX5A COX6A1 COX7C COX8A CPPED1 CPQ CRBN CREB1 CROCC CRTAP CRTC3 CSF3R CSGALNACT2 CSKMT CSNK1A1 CSNK1G2 CSNK2B CSRNP1 CSTA CSTB CTBS CTDNEP1 CTNNBL1 CTNND1 CTSA CTSD CUL1 CX3CR1 CXCL8 CYB561D2 CYBB CYBC1 CYP1B1 CYRIB CYTIP CZIB DAD1 DARS1 DAZAP1 DAZAP2 DBI DCAF11 DCAF12 DCTN1 DDIT3 DDIT4 DDT DDX21 DDX3X DDX5 DECR1 DEK DELE1 DENND10 DENND1A DHPS DHRS4L2 DIAPH2 DIPK2A DMAC2L DNAAF9 DNAJA1 DNAJC15 DNTTIP2 DPY30 DSE DUS1L DUSP1 DUSP2 DUSP6 DYNC1H1 DYNC1I2 DYNLL1 DYNLRB1 EDF1 EEF1B2 EEF1E1 EFCAB10 EFCAB3 EFHD2 EGLN1 EHBP1L1 EIF1 EIF1AY EIF1B EIF2AK2 EIF3A EIF3E EIF4A3 EIF4E3 EIF4G2 EIF5 EIF5A EIF6 ELF1 ELF2 ELMO1 EMILIN2 EMP3 ENTPD1 EPC1 EPRS1 ERGIC1 ESCO1 ESD ESRRA ETV6 EVI2A EXOSC6 F13A1 F8A1 FAM107B FAM174C FAM53B FAM89B FBXO33 FBXO34 FBXW7 FCER1G FCGR2A FCGR2C FCGR3A FCGR3B FCGRT FCN1 FFAR2 FGL2 FIG4 FIP1L1 FKBP15 FKBP1A FKBP2 FMC1 FNDC3B FOLR3 FOXN3 FOXO3 FPR1 FRAT1 FRAT2 FTL G0S2 GAB2 GABARAPL2 GADD45B GALNT1 GAPDH GAPT GAREM1 GAS7 GASK1B GCA GCDH GET3 GFER GGTA1 GIMAP1 GIMAP2 GIMAP4 GIMAP6 GIMAP7 GIMAP8 GLIPR1 GLRX GLRX5 GLUL GNAI2 GNAS GNB2 GNG5 GNLY GOLGA2 GOLGA4 GPBAR1 GPBP1 GPCPD1 GPI GPR108 GPX1 GRB14 GRINA GRK6 GRPEL1 GRSF1 GSPT1 GSTO1 H1-0 H1-10 H1-2 H1-4 H2AJ H2AZ1 H2AZ2 H3-3A H3-3B H3-5 H4C3 HBB HBEGF HCLS1 HCST HDIP1 HEBP2 HECA HERPUD1 HES1 HES4 HEXA HIGD1A HIGD2A HINT2 HLA-A HLA-C HLA-DMA HLA-DPA1 HLA-DQA2 HLA-DQB1 HLA-DRA HLA-DRB5 HLA-E HMGB2 HMGN2 HMGN4 HNRNPA0 HNRNPA1 HNRNPA1L3 HNRNPA2B1 HNRNPA3 HNRNPDL HNRNPF HNRNPU HNRNPUL2 HOOK2 HSD17B11 HSH2D HSP90AA1 HSPA1A HSPA5 HSPA6 HSPA8 HSPE1 ICAM1 ID1 ID2 IDH1 IDH3B IDI1 IDS IER2 IER3IP1 IER5 IFI16 IFI30 IFI35 IFI44L IFNAR2 IFNGR2 IL17RA IL2RG IL6R ILRUN ING1 ING2 IQGAP2 IRAK4 IRF2 IRF2BP2 IRS2 ISY1 ITGA4 ITPRID2 ITPRIPL2 JAK1 JDP2 JMJD1C JTB JUN JUNB JUND KARS1 KBTBD2 KCMF1 KCNE3 KCNMB3 KCTD12 KDELR2 KDM5B KIAA2013 KLF10 KLF11 KLF3 KLF6 KLF7 KLF9 KLHL24 KLHL36 KLHL5 KMT2A KPNA6 KRT10 KTN1 LARS1 LAT2 LDHB LEPROT LFNG LGALS1 LGALS2 LIMD2 LIMK1 LIMK2 LPP LRRC28 LSAMP LSM6 LTAP1 LY6E LYN LYST MACROH2A1 MAD1L1 MAMDC2 MAP1LC3B2 MAP2K2 MAP3K2 MAP3K8 MAP4K4 MAP7D1 MAPK1IP1L MAPK6 MAPKAPK2 MARCHF1 MARCHF2 MARCHF6 MARCHF7 MARCKS MARS1 MAT2B MAZ MBD2 MBNL1 MCEMP1 MCL1 MCTP1 MCUB MDH1 MDM4 MECOM MED15 MED30 MEF2D METRNL METTL23 MFSD12 MGAT4A MGST1 MIA2 MICOS10 MICOS13 MIDN MIF MKLN1 MKRN1 MMP24OS MNDA MON1B MOSPD2 MPEG1 MRFAP1 MRM2 MRPL12 MRPL18 MRPL20 MRPL27 MRPL33 MRPL43 MRPL51 MRPL52 MRPS18C MRPS6 MRTFA MS4A7 MSRB1 MT-ATP8 MT-CYB MT-ND4L MT-ND5 MT1X MTLN MUS81 MXD1 MXD4 MYADM MYCBP MYL12B MYO1F MYO9B NAA10 NAA60 NAAA NACA NACA2 NAGK NAMPT NAPA NAPEPLD NARS1 NBEAL1 NBN NBPF19 NCBP2AS2 NCF1 NCKAP1L NCOA4 NDUFA10 NDUFA11 NDUFA13 NDUFA7 NDUFA9 NDUFAB1 NDUFB1 NDUFB11 NDUFB2 NDUFB3 NDUFB8 NDUFC2 NDUFS4 NDUFS6 NEDD8 NEDD9 NEK10 NENF NF1 NFE2 NFIL3 NFKBIA NFKBIZ NIBAN1 NICOL1 NINJ1 NKG7 NLRX1 NME1 NOL8 NOP10 NOP53 NOP56 NR4A1 NR4A2 NRBF2 NRROS NUAK2 NUDC NUFIP2 NUP214 NUP42 NUP62 NXT1 OAZ1 OGA OGDH OGFRL1 OLIG1 OOEP ORAI3 ORMDL2 OSCAR OSER1 OSGIN2 OTUD1 OTULINL P2RX1 P2RY13 PA2G4 PABPC3 PAF1 PAIP2 PAK1 PAN3 PANK2 PARL PARP4 PBX2 PCBP1 PCBP2 PCGF5 PCIF1 PCMT1 PCOLCE2 PDCD10 PDCD6 PDE4B PDLIM2 PDS5A PELI1 PER1 PET100 PFKFB3 PGP PICALM PID1 PIGBOS1 PIGS PIGX PIK3R1 PIM1 PIM3 PITPNC1 PLAAT3 PLAAT4 PLAC8 PLAUR PLCL2 PLEKHA7 PLEKHM2 PLEKHO1 PLEKHO2 PLIN2 PLK3 PLP2 PMF1 PNRC1 POLR1F POLR2B POLR2G POLR2L POLR3K PPCDC PPIA PPM1B PPP1CB PPP1R14B PPP1R15A PPP1R2 PPP2CA PPP2R2D PPP3R1 PRDX1 PRDX2 PRELID1 PRKAR1A PRMT2 PRPF3 PRR13 PSEN1 PSENEN PSMA1 PSMA2 PSMA4 PSMB3 PSMB5 PSMB8 PSMB9 PSME1 PSME3IP1 PSTPIP1 PTEN PTMA PTP4A1 PTP4A2 PTPRA PTPRC PTPRE PTS PYCR2 QARS1 QKI RAB27A RAB31 RAB3D RAB5C RAB5IF RAC1 RACK1 RAD23A RAN RAPGEF1 RARS1 RASA2 RASAL2 RASGEF1B RASSF4 RB1 RBBP6 RBFOX2 RBIS RBM3 RBM39 RBM7 RBX1 RCOR1 RDH11 REEP5 REL RELL1 REPIN1 RESF1 RGS18 RGS2 RHBDF2 RHOB RICTOR RILPL2 RIN3 RIOK3 RLF RLIM RNASE2 RNASE6 RNASEK RNASET2 RNF138 RNF139 RNF144B RNF145 RNF146 RNF149 RNF166 RNF181 RNF19B RNF7 RO60 ROGDI RPF1 RPL12 RPL13A RPL14 RPL18A RPL19 RPL21 RPL22 RPL23 RPL23A RPL24 RPL26 RPL27 RPL27A RPL28 RPL3 RPL30 RPL34 RPL36A RPL37 RPL37A RPL38 RPL41 RPL5 RPL6 RPL7 RPL7A RPL8 RPL9 RPLP0 RPLP2 RPS10 RPS11 RPS12 RPS13 RPS15A RPS16 RPS17 RPS20 RPS21 RPS23 RPS24 RPS25 RPS26 RPS27A RPS27L RPS28 RPS29 RPS3 RPS3A RPS4Y1 RPS5 RPS7 RPS8 RPSA RSL1D1 RTF2 RUNX3 S100A10 S100A11 S100A4 S100A6 S100A8 S100A9 S1PR4 SACM1L SAMSN1 SARS1 SAT1 SBDS SBF2 SCLT1 SCO2 SDCCAG8 SDF4 SDHA SDHAF2 SDHD SEC11A SEC13 SEC14L1 SELENOF SELENOH SELENOK SEM1 SENP7 SEPTIN2 SEPTIN6 SEPTIN7 SEPTIN9 SERTAD2 SERTAD3 SET SF3B1 SF3B2 SFPQ SH3BP1 SH3KBP1 SHC1 SHFL SIGLEC10 SIK3 SIPA1L1 SIRPB1 SKIL SLA SLC11A1 SLC16A3 SLC1A5 SLC25A36 SLC25A37 SLC25A5 SLC27A4 SLC2A3 SLC2A6 SLC2A9 SLC30A1 SLC35F1 SLC38A2 SLC39A1 SLC3A2 SLC43A3 SLC46A2 SLC66A2 SLC66A3 SLC8A1 SLK SMAD3 SMAP2 SMARCC2 SMARCD3 SMCHD1 SMIM26 SMIM7 SNAPIN SNN SNRNP27 SNRPD2 SNRPD3 SNX10 SNX6 SOD2 SOX4 SP100 SP3 SPCS1 SPCS2 SPECC1 SPI1 SPIDR SPINT2 SPN SPTSSA SQOR SRGAP2C SRGN SRM SRPK2 SRRM1 SRRM2 SRSF1 SRSF11 SRSF2 SRSF5 SRSF6 SRSF7 SRSF9 SSBP4 SSH2 SSR3 ST3GAL5 STAB1 STAG1 STARD7 STEAP1B STING1 STK17B STK24 STX11 STX16 STX3 STX6 SUCLG1 SULF2 SUMO2 SUPT4H1 SUPT5H SYAP1 SYNCRIP SYS1 TAF10 TAF15 TAF9 TALDO1 TAOK3 TAP2 TARDBP TARS1 TASOR TBCB TBL1XR1 TBXAS1 TCF25 TCF7L2 TECPR1 TECR TENT2 TENT5A TERF2IP TET2 TEX14 TGFB1 TGFBI TIA1 TIMM10 TIMM8B TIMMDC1 TINCR TIPE2 TLE5 TLR4 TLR8 TM9SF3 TMBIM4 TMED4 TMED7 TMEM141 TMEM14B TMEM160 TMEM170A TMEM170B TMEM176A TMEM176B TMEM205 TMEM256 TMEM33 TMEM43 TMEM60 TMEM91 TMPO TMSB10 TMT1A TMX2 TNF TNFAIP2 TNFAIP3 TNFAIP8 TNFRSF1A TNFRSF1B TNFSF10 TNFSF12 TOB1 TOM1 TPGS1 TPP1 TPT1 TRA2B TRABD2A TRAF7 TRAPPC1 TREM1 TRIM21 TRPC4AP TSC22D3 TSNAX TSPO TSPYL2 TSTD1 TUT7 TWF2 TXNDC12 TXNDC17 TXNRD1 TYMP TYROBP UBA52 UBALD2 UBE2D3 UBE2F UBE2J1 UBE2M UBE2R2 UBE2S UBE2W UBE3C UBL5 UBR2 UCHL3 UNC119 UNC93B1 UQCR11 UQCRHL URI1 USP12 USP15 USP32 USP4 UTRN VAMP2 VAMP5 VAMP8 VASP VDAC1 VEGFA VIM VKORC1 VMA12 VPS37B VRK2 VSIR WAPL WARS1 WBP11 WDFY1 WDFY4 WDPCP WDR43 WDR45 WDR83OS WSB1 WTAP XPO6 XRCC1 YARS1 YBX1 YBX3 YPEL5 YWHAG YY1 ZBED1 ZBED11 ZBTB1 ZBTB24 ZBTB7A ZC3H13 ZC3H7A ZC3H7B ZDHHC1 ZFAND2A ZFAND3 ZFP36 ZFP91 ZMYM2 ZMYM4 ZNF217 ZNF350 ZNF394 ZNF511 ZNF580 ZNF581 ZNF652 ZNF655 ZNF90 ZNRD2 ZXDC

Column: 42003_2024_7289_MOESM4_ESM.xlsx-Fig_2e_3_xls-gene_id
Genes (739): ABI3 ABTB1 ACAP2 ACSL1 ACSL4 ACTB ACTR2 ACTR3 ADAM10 ADAR ADD3 AFTPH AIM2 AKAP13 AKAP9 ANKRD12 ANKRD22 ANKRD44 ANPEP ANXA1 ANXA11 ANXA2 AP2M1 APAF1 APBB1IP APC APOBEC3A APOBEC3C APOL1 APOL3 APOL4 APOL6 ARAP2 ARF5 ARHGAP26 ARHGDIB ARPC1B ARRB2 ARRDC1 ASAP1 ASH1L ATF6 ATF7IP ATM ATP5F1D ATP5F1E ATP5MF ATP6AP1 ATP6V0B ATP6V1A ATRX BACH1 BAZ1A BAZ2B BBX BCL2A1 BEST1 BIRC3 BLCAP BLOC1S1 BLTP1 BOD1L1 BPTF BRD2 BRD7 BRI3 BROX BSG BTG2 C11orf58 C1GALT1 C9orf72 CALHM2 CALM1 CALR CAPG CAPZA1 CARS2 CASP1 CCDC186 CCDC88A CCL5 CCNL1 CCNY CCR1 CD14 CD2AP CD36 CD38 CD3D CD46 CD53 CD68 CD74 CD81 CD99 CDA CDC42 CDC42EP3 CDC42SE2 CDK12 CDV3 CEBPZOS CELF2 CEP350 CFLAR CFP CGAS CHCHD10 CHD1 CIRBP CKLF CLEC12A CLIC1 CMTM2 CMTM3 CNDP2 COPE COPS6 CORO1A CORO1B COTL1 CPEB4 CPT1A CPVL CRYBG1 CSDE1 CSF3R CST3 CST7 CTBP2 CTSD CUL1 CX3CR1 CXCL10 CYBB CYLD DAPP1 DAZAP2 DDIT4 DDX17 DDX3Y DDX6 DDX60 DDX60L DECR1 DEK DHX36 DHX9 DIAPH2 DICER1 DMXL2 DNAJA1 DNAJC13 DNAJC15 DNAJC3 DOCK10 DOCK11 DOCK8 DOK2 DPP7 DPYD DPYSL2 DTX3L DUSP1 DUSP6 EEF1A1 EEF1D EFHD2 EGR1 EHBP1L1 EIF1B EIF2AK2 EIF3F EIF4EBP1 EIF4G2 EIF5 ELK3 EML4 EMP3 EP300 EPSTI1 ERAP2 ERBIN ERP29 FAM107B FAM111A FAM174C FCGR1A FCGR3A FCGRT FES FFAR2 FGL2 FKBP1A FKBP8 FLII FLNA FMNL1 FNBP1 FNDC3B FOS FOSB FOXN2 FRAT1 FRYL FTH1 FXYD5 FYB1 G3BP2 GAA GADD45B GAPDH GBP1 GBP2 GBP3 GBP4 GBP5 GCC2 GCH1 GIMAP4 GIMAP8 GM2A GNLY GNPTG GNS GPBP1 GPR108 GPR65 GRB2 GRINA GRN GRSF1 GSAP GSPT1 GSTP1 GUSB GZMB H1-10 H1-3 H1-4 H2AC20 H3-3A H3-3B H4C3 HBA1 HBA2 HBB HCK HEBP2 HECA HECTD1 HELZ HERC5 HEXB HK3 HLA-B HLA-DQA1 HLA-DQA2 HLA-DQB1 HLA-DRB1 HNRNPA2B1 HNRNPA3 HNRNPAB HNRNPH1 HNRNPM HSP90AA1 HSP90AB1 HSP90B1 HSPH1 ICAM3 ICE1 IER2 IFI16 IFI44 IFI44L IFI6 IFIH1 IFIT1 IFIT2 IFIT3 IFITM3 IFNAR1 IFNGR2 IGSF6 IL1B IL1RN IL6ST IMPDH1 IQGAP1 IQGAP2 IRF1 IRF2 ISG15 ITCH ITGA4 ITGB2 ITPR2 ITPRID2 JAK2 JCHAIN JMJD1C JUN JUNB JUND KARS1 KAT6A KCTD12 KDM1B KDM5A KIDINS220 KIF22 KIF5B KLF4 KMT2A KMT2C KMT2E KTN1 LACTB LAMTOR1 LAP3 LAPTM5 LARP1 LAT2 LCP1 LCP2 LEPROT LGALS1 LGALS2 LGALS3 LILRA2 LILRB3 LIMD2 LIMK1 LMAN2 LMNB1 LNPEP LPAR6 LPCAT2 LPGAT1 LRPAP1 LRRC25 LRRK2 LSP1 LTA4H LTAP1 LY6E LY86 LY96 LYN LYSMD2 LYST LYZ MACF1 MAFB MAP3K7CL MARCKS MBNL1 ME2 MED13 MED13L MED25 MEF2A MEGF9 MIA3 MICOS13 MICU1 MID1IP1 MIS18BP1 MNDA MOB1A MOSPD2 MRPL23 MS4A6A MS4A7 MT-ATP6 MT-CO1 MT-CO2 MT-CO3 MT-CYB MT-ND1 MT-ND4 MT2A MTDH MTPN MUS81 MX1 MYADM MYCBP2 MYO1F MYOF N4BP2L2 NASP NBN NCF4 NCOA3 NCOA7 NDUFA10 NDUFA13 NDUFB8 NDUFC2 NEDD8 NEXN NFE2 NFKBIZ NHERF1 NICOL1 NIN NIPBL NKG7 NKTR NLRX1 NMI NR3C1 NRGN NRIP1 NUB1 NUFIP2 NUP50 OAS1 OAS2 OAS3 OGFRL1 OSBPL11 OSBPL8 P2RX7 P2RY13 PAF1 PAG1 PAK2 PAPOLA PARP14 PARP9 PAXBP1 PCBP2 PCM1 PET100 PFN1 PGAM1 PHACTR2 PHF11 PHF3 PHPT1 PICALM PIK3AP1 PIK3C2A PILRA PKM PLAAT4 PLAC8 PLBD1 PLD3 PLEK PLEKHA2 PLEKHO1 PLP2 PLSCR1 PLXDC2 PMAIP1 PNKD PNRC1 PNRC2 POLK POLR2E POMP PPDPF PPIE PPP1CA PPP1R15A PPP4R3B PRAM1 PRDM2 PRKDC PRPF40A PRR13 PRRC2C PSAP PSEN1 PSMA3 PSMA4 PSMA5 PSME1 PSTPIP2 PTBP3 PTGES3 PTGS2 PTMA PTPN1 PTPN6 PTPRC PTPRE RAB14 RAB5C RAB5IF RAB8B RABAC1 RAC1 RALB RANBP2 RB1 RBM25 RBM26 RBMS1 RC3H1 RECQL REL RESF1 RGS18 RHOB RHOQ RIF1 RIGI RIOK3 RIPOR2 RNASE6 RNASET2 RNF130 RNF145 RNF213 RNH1 ROCK1 RPL15 RPL18A RPL21 RPL23A RPL24 RPL26 RPL27 RPL29 RPL30 RPL31 RPL34 RPL36 RPL38 RPL39 RPL41 RPL5 RPS10 RPS12 RPS14 RPS18 RPS2 RPS20 RPS21 RPS26 RPS27 RPS3A RPS4Y1 RPS5 RSAD2 S100A9 SAMD4A SAMD9 SAMD9L SAMHD1 SAT1 SCAF11 SCIMP SECTM1 SELENOH SELL SELPLG SERPINB9 SERPING1 SET SETD2 SETX SF3B1 SFPQ SH3BGRL SH3BGRL3 SH3GLB1 SH3KBP1 SHKBP1 SHTN1 SKAP2 SKP1 SLAMF7 SLC11A1 SLC2A6 SLC8A1 SLFN11 SLFN5 SLIRP SLU7 SMCHD1 SMDT1 SMG1 SMU1 SNAP23 SNRPD2 SNX10 SNX6 SORT1 SOS1 SOS2 SP100 SP110 SPCS3 SPEN SPN SPTLC2 SQSTM1 SRA1 SRGN SRRM2 SRSF3 SRSF9 SSB ST3GAL5 STAG2 STAT1 STAT2 STEAP4 STK17B STK4 STX10 SUCLG1 SULF2 SULT1A1 SYNGR2 TAGLN2 TANK TAOK1 TAOK3 TAP1 TARS1 TASOR TBC1D10C TBCB TBK1 TBXAS1 TCF25 TCF7L2 TCIRG1 TECPR1 TET2 TFEC TGFB1 TGOLN2 THEMIS2 THOC2 TIA1 TIFA TKT TLN1 TLR1 TLR2 TLR7 TLR8 TMA7 TMBIM4 TMED9 TMEM123 TMEM131 TMEM131L TMEM154 TMEM33 TMF1 TMOD3 TMSB10 TMT1A TNFAIP2 TNFAIP8 TNFSF10 TNFSF13B TOP1 TOP2B TPI1 TPM3 TPP1 TRA2B TRAM1 TRAPPC1 TRAPPC10 TREM1 TRIM22 TRIM38 TRIP12 TRMT112 TRPM7 TSC22D3 TUBA4A TUT7 TXNIP TYROBP UBA6 UBE2D1 UBE2J1 UBE2K UBE2L6 UBXN11 UCP2 UQCR11 UQCRC1 USP15 USP34 UTRN UTS2 VAMP3 VAMP5 VCAN VIM VNN2 VPS13C VRK2 VSIR WAC WAPL WARS1 WASHC4 WDFY4 WNK1 WSB1 XAF1 XRCC1 XRN1 YIF1B YPEL3 YWHAZ ZC3H15 ZC3H7B ZC3HAV1 ZDHHC20 ZEB2 ZFAND5 ZMAT2 ZMYM4 ZNF106 ZNF217 ZNF267 ZNF385A ZNF518A ZNF638 ZNF644 ZNF800 ZNFX1 ZRANB2 ZYX

Column: 42003_2024_7289_MOESM4_ESM.xlsx-Fig_2f_1_xls-gene_id
Genes (1276): ABHD3 ABHD5 ABTB1 ACAA1 ACAP1 ACOX1 ACSL4 ACTG1 ACTR2 ACTR3 ADAM19 ADAR ADD3 ADGRE3 ADGRG3 ADIPOR1 ADSS2 AFF1 AFF4 AGFG1 AHNAK AIF1 AKAP13 AKAP19 AKAP9 AKIRIN1 ALDH1A2 ALDH3B1 ALOX5AP ALPK1 AMBRA1 AMD1 AMPD2 ANKRD12 ANKRD22 ANP32B ANXA1 ANXA2 ANXA3 ANXA5 AP1S2 AP2M1 AP5B1 APAF1 APC APLP2 APOBEC3A APOL1 APOL2 APOL6 AQP9 ARAP1 ARAP2 ARCN1 ARF3 ARFGEF1 ARG1 ARHGAP15 ARHGAP26 ARHGAP27 ARHGAP4 ARHGAP45 ARHGDIA ARHGDIB ARHGEF1 ARHGEF2 ARHGEF40 ARHGEF6 ARID5A ARIH1 ARL11 ARL6IP5 ARL8A ARPC3 ARPC4 ARPC5 ARRDC3 ASAH1 ASH1L ATF6 ATF7IP ATG2A ATG3 ATM ATOSB ATOX1 ATP2B1 ATP5F1E ATP5MC2 ATP5ME ATP5MF ATP5MG ATP5MK ATP5PD ATP5PO ATP6V0A1 ATP6V0B ATP6V1A ATP6V1B2 ATP6V1E1 ATRX B2M B3GNT8 B4GALT5 BACH1 BAG6 BASP1 BATF2 BAZ1A BAZ2B BBX BCAP31 BCL2A1 BCL3 BCLAF1 BICD2 BID BIRC2 BLOC1S1 BLOC1S6 BLTP1 BLTP3B BLZF1 BNIP2 BNIP3L BOD1L1 BPI BPTF BRD2 BRD4 BROX BRWD3 BSG BST2 BTG1 BTN2A1 BTN3A1 BTN3A2 BTNL8 BUD31 C1GALT1 C5AR1 C9orf72 CALCOCO2 CALHM6 CALM2 CAMK2G CAMP CANX CAP1 CAPG CARD19 CARS2 CASC3 CASP1 CASP4 CASP8 CASS4 CAST CCDC125 CCDC146 CCDC47 CCDC71L CCPG1 CCR1 CD164 CD24 CD274 CD44 CD46 CD48 CD52 CD59 CDA CDC42EP2 CDC42EP3 CDC42SE2 CDC5L CDKN2D CEACAM1 CEACAM4 CEACAM8 CEBPB CELF1 CEP19 CEP295 CERT1 CFD CFLAR CFP CGAS CHD4 CHD7 CHI3L1 CHMP1B CHMP2A CHMP3 CHMP4B CHMP5 CHST11 CHST15 CHSY1 CHURC1 CIB1 CIRSR CKLF CLEC12A CLEC4D CLTA CLTC CMPK2 CNBP CNIH4 CNPY3 CNTNAP3 CNTRL COMMD6 COP1 COPA COPE COPS9 COX17 COX5B COX6A1 COX6C COX7C COX8A COXFA4 CPD CPNE2 CPNE3 CPQ CR1 CREG1 CRISP3 CRISPLD2 CRK CRLF3 CRYBG1 CSF3R CSNK1A1 CSNK2B CSRNP1 CSTA CSTB CTBS CTDSP2 CTSA CTSB CTSD CTSS CTSZ CXCL8 CYBB CYBC1 CYP4F3 DAPP1 DAZAP2 DDIT3 DDIT4 DDT DDX17 DDX21 DDX3X DDX46 DDX5 DDX6 DDX60 DDX60L DECR1 DEF8 DEK DENND10 DGKD DHRS12 DHRS9 DHX34 DHX36 DICER1 DIP2B DMTF1 DMXL2 DNAJB1 DNAJB9 DNAJC13 DNAJC3 DNM2 DNTTIP2 DOCK11 DOK3 DPYD DRAP1 DTX3L DUSP1 DUSP6 DYNC1LI1 DYNLL1 DYNLT1 ECE1 EDEM3 EEF1A1 EEF1B2 EEF1D EFHD2 EGLN1 EGR1 EHD1 EIF1 EIF2AK2 EIF3A EIF3E EIF3H EIF4E3 EIF4G3 ELF1 ELF2 EMB ENO1 ENSA ENTPD1 EPHB1 EPS15 EPSTI1 ERAP2 ERGIC1 ERP29 ERV3-1 EVI2A EXOC1 EXOC6 EZH1 F11R F5 FAM111A FAM177A1 FAM32A FAM8A1 FAS FAU FBXO33 FBXO9 FBXW7 FCER1G FCGR1A FCGR2A FCGR2C FCGR3A FCGR3B FCGRT FCN1 FFAR2 FGD3 FGFR1OP2 FGL2 FKBP15 FKBP1A FLII FLOT1 FLOT2 FNIP1 FOS FOXN2 FOXO3 FPR1 FRAT1 FRAT2 FRY FTH1 FURIN FUS FYB1 G0S2 GAB2 GABARAP GAPT GAS7 GATAD2A GBP1 GBP2 GBP3 GBP4 GBP5 GCA GDI2 GHITM GIMAP4 GK GLRX GLUL GNAI2 GNAQ GNB1 GNB2 GNB4 GNG5 GNS GPAT3 GPBP1 GPCPD1 GPI GPR108 GPX1 GRN GSR GSTK1 GSTO1 GSTP1 GUK1 H1-2 H1-4 H2AC20 H2AC6 H2AZ1 H2AZ2 H2BC4 H3-3A H3-3B H3-5 H4C3 HACD4 HADHA HAL HBA1 HBA2 HBB HCAR3 HCK HCLS1 HCST HECA HECW2 HELZ HERC3 HERC4 HERC5 HERPUD2 HHEX HIF1A HIGD2A HK1 HLA-A HLA-B HLA-C HLA-DMA HLA-DPA1 HLA-DRA HLA-DRB1 HMGB2 HMGN1 HMGN2 HNRNPA1 HNRNPA2B1 HNRNPC HNRNPD HNRNPF HNRNPH2 HOOK2 HP HPCAL1 HSBP1 HSD17B11 HSP90B1 HSPA1A HSPA5 HSPA6 HSPA8 ICAM1 ICAM3 ID2 IDI1 IDO1 IDS IER2 IFI16 IFI35 IFI44 IFI44L IFI6 IFIH1 IFIT1 IFIT2 IFIT3 IFIT5 IFITM1 IFITM2 IFITM3 IFNAR1 IFNAR2 IFNGR1 IGSF6 IL13RA1 IL17RA IL1B IL1R2 IL1RAP IL1RN IL2RG IL6R IMPA2 ING3 INTS6 IPCEF1 IQGAP1 IRAG1 IRAK3 IRAK4 IRF1 IRF2 IRF7 IRS2 ITGAM ITGAX ITPK1 ITPR2 ITPRID2 ITPRIP IVNS1ABP IWS1 JAK2 JAML JARID2 JCHAIN JPT1 JTB JUNB JUND KARS1 KCNE3 KCNJ15 KCNJ2 KCNK10 KCTD12 KDM2A KDM4B KIAA0040 KIAA0319L KIDINS220 KIF5B KLF13 KLF2 KLF3 KLF5 KLF6 KLF7 KMT2C KMT2D KMT5B KPNB1 KRCC1 KRT23 KTN1 LAMTOR4 LAMTOR5 LAP3 LAPTM5 LBR LCN2 LCP1 LEPROT LGALS1 LGALS3 LIMD2 LIMK2 LITAF LMNB1 LMO2 LMO4 LNPEP LPAR2 LPCAT2 LPGAT1 LPIN2 LRG1 LRRC25 LRRK2 LST1 LTA4H LTB LTB4R LTF LTN1 LUC7L3 LYN LYPLA1 LYSMD2 LYZ MACF1 MACROH2A1 MAN1A2 MANSC1 MAP1LC3A MAP1LC3B MAP1LC3B2 MAP2K3 MAP2K4 MAP3K3 MAP7D1 MAPRE1 MARCHF1 MARCHF7 MARF1 MAT2B MBD6 MBOAT7 MBP MCEMP1 MCL1 MCMBP MCTP1 MDM2 ME2 MEF2D MEGF9 MIA2 MIA3 MICU1 MIDN MIER1 MINDY1 MIS18BP1 MITD1 MKLN1 MLKL MLLT6 MME MMP24OS MMP8 MMP9 MNDA MOB1A MORC3 MORF4L2 MOSPD2 MPEG1 MPPE1 MPZL1 MPZL3 MRFAP1 MRPL51 MSL3 MSRB1 MSRB2 MT-ATP6 MT-CO1 MT-CYB MT-ND1 MT-ND2 MT-ND4 MT2A MTDH MTF2 MTIF3 MTPN MX1 MXD1 MYCBP2 MYL12A MYO1F N4BP2L2 NABP1 NACA NAGK NAMPT NAP1L1 NAPA NARF NBR1 NCBP3 NCF1 NCKAP1L NCOA1 NCOA2 NCOA3 NCOA4 NCOA7 NDE1 NDUFA11 NDUFA3 NDUFB1 NDUFB3 NEDD8 NEDD9 NFAM1 NFE2 NFKBIA NFKBIZ NHERF1 NIBAN1 NIN NINJ1 NIPBL NKAP NKG7 NLRC5 NMI NOD2 NOTCH1 NPEPPS NPM1 NQO2 NR4A2 NRBF2 NT5C3A NUB1 NUCB1 NUCB2 NUCLEOLIN NUFIP2 NUMB NUP214 NUP50 OAS1 OAS2 OAS3 OAZ1 OAZ2 OGA OOEP OSBPL11 OSM P2RY13 P2RY14 PABPC1 PADI2 PADI4 PAK1 PAK2 PAN3 PAPOLG PARP12 PARP14 PARP4 PARP9 PBX2 PBXIP1 PCBP1 PCGF5 PCM1 PCYT1A PDCD10 PDCD6IP PDE3B PDE4B PDLIM2 PECAM1 PELI1 PELI2 PET100 PFKFB3 PGAP6 PGD PGGHG PGK1 PGLS PGLYRP1 PGM2 PGS1 PHACTR1 PHACTR2 PHC2 PHF11 PHF23 PI3 PIK3AP1 PIK3CB PIK3R5 PILRA PIM1 PKM PKN2 PLAAT4 PLAC8 PLAUR PLBD1 PLEKHA2 PLEKHO2 PLK3 PLP2 PML PNPLA2 PNRC1 PNRC2 POLB POLR2A POLR2B POLR2J POLR2L POMP PPCDC PPIA PPID PPM1B PPM1F PPP1CB PPP1R10 PPP1R12A PPP1R15A PPP1R3D PPP2CA PPP2R5A PPP2R5C PPP3R1 PPP4R3B PPP6C PPTC7 PRDM1 PRDM2 PRELID1 PREX1 PRKAR1A PRKCD PRP4K PRPF18 PRPF40A PRPF8 PRR13 PRR14L PRRC2A PRRC2C PRRG4 PSAP PSENEN PSMA4 PSMA7 PSMB1 PSMB3 PSMB9 PSME2 PSME3IP1 PSTPIP2 PTAFR PTBP3 PTEN PTGES3 PTGS2 PTP4A1 PTP4A2 PTPN22 PTPN6 PTPRE PTPRJ PUM1 PYGL QKI RAB11FIP1 RAB1A RAB21 RAB27A RAB3D RAB5A RAB5C RAB5IF RAB8B RABGAP1L RACK1 RAD21 RAF1 RALB RALY RARA RASGRP4 RASSF2 RASSF3 RASSF5 RB1 RBM17 RBM26 RBM5 RBM6 RBP7 RBX1 RELA RESF1 RETN RFLNB RGL2 RGS19 RGS2 RHBDF2 RHOB RIF1 RIGI RIN3 RIOK3 RIPOR2 RIT1 RLF RNASEK RNASEL RNASET2 RNF10 RNF13 RNF149 RNF166 RNF19B RNF213 RNF44 RO60 ROCK1 ROCK2 ROMO1 RPL10A RPL12 RPL13 RPL13A RPL14 RPL18A RPL19 RPL21 RPL22 RPL23 RPL23A RPL24 RPL26 RPL27 RPL27A RPL28 RPL3 RPL30 RPL32 RPL35 RPL35A RPL36 RPL37 RPL37A RPL38 RPL39 RPL4 RPL41 RPL6 RPL7 RPL7A RPL8 RPL9 RPLP0 RPLP1 RPLP2 RPS10 RPS11 RPS12 RPS13 RPS14 RPS15A RPS16 RPS18 RPS19 RPS20 RPS21 RPS23 RPS24 RPS25 RPS26 RPS27 RPS27A RPS28 RPS29 RPS3 RPS3A RPS4X RPS5 RPS6 RPS6KA1 RPS8 RPS9 RPSA RSAD2 RSBN1L RSL24D1 RSRC2 RTF2 RTN3 RUBCNL S100A10 S100A11 S100A12 S100A4 S100A6 S100A8 S100A9 S100P S1PR4 SAMD9 SAMD9L SAMHD1 SAMSN1 SAT1 SBF2 SCAF11 SCLT1 SCP2 SEC11A SEC14L1 SEC63 SECTM1 SELENOK SELENOT SELL SELPLG SENP6 SEPHS2 SEPTIN7 SERBP1 SERPINA1 SERPINB1 SERPING1 SETX SF3B2 SF3B5 SFT2D1 SH3BGRL3 SH3GLB1 SHFL SHKBP1 SHOC2 SIRPB1 SLC11A1 SLC15A3 SLC15A4 SLC16A3 SLC19A1 SLC25A3 SLC25A37 SLC25A5 SLC38A2 SLC40A1 SLC44A2 SLC4A1AP SLCO4C1 SLK SLPI SLTM SMAP2 SMC3 SMCHD1 SMG1 SMIM26 SNRK SNRNP27 SNX10 SNX18 SNX20 SNX3 SNX6 SOCS3 SOD2 SORT1 SOS2 SP1 SPART SPATA13 SPG11 SPI1 SPINT2 SPOPL SQOR SQSTM1 SRGN SRPK1 SRRM1 SRRM2 SRSF1 SRSF5 SRSF6 SRSF9 SSH2 STAG2 STAMBP STAT1 STAT2 STAT6 STEAP4 STK10 STK17B STK24 STK38 STN1 STOM STX10 STX16 STX7 STXBP5 SUB1 SUCLG1 SUMO2 SUPT20H SUPT4H1 SUPT5H SVIP SYAP1 SYNE1 SYNE2 TACC3 TAF1D TAGAP TAGLN2 TAOK1 TAP1 TAP2 TAX1BP1 TBC1D1 TBC1D2B TBL1X TBXAS1 TCIRG1 TCN1 TENT5A TES TGFB1 THEMIS2 THOC7 TIAL1 TIFA TIMP2 TIPE2 TLR4 TLR6 TLR8 TM9SF2 TMA7 TMBIM4 TMCC1 TMCC3 TMCO1 TMEM123 TMEM131L TMEM140 TMEM33 TMEM43 TMEM50A TMEM71 TMEM91 TMOD3 TMSB10 TMSB4X TNFAIP6 TNFAIP8 TNFRSF10C TNFRSF1A TNFRSF1B TNFSF10 TNFSF14 TNPO3 TNRC18 TOM1 TOP2B TOPBP1 TOPORS TOR1AIP1 TOX4 TPD52L2 TPI1 TPM3 TPM4 TPP1 TPR TPST2 TPT1 TRAF3IP3 TRAFD1 TRANK1 TRAPPC1 TREM1 TRIM21 TRIM22 TRIM25 TRIM38 TRIM56 TRIOBP TRIP12 TSC22D3 TSPO TSPYL2 TSTD1 TTC14 TUBA1A TUT4 TUT7 TWF2 TXNDC12 TXNDC17 TXNIP TYMP TYROBP U2SURP UBA52 UBALD2 UBB UBC UBE2B UBE2D2 UBE2D3 UBE2J1 UBE2L6 UBE2R2 UBE2W UBQLN2 UBXN2B UBXN4 UGCG UGP2 UIMC1 ULK1 UNC119 UNC13D UNC93B1 UQCR11 UQCRB USP1 USP10 USP16 USP32 USP34 USP4 UTRN VAMP2 VAMP3 VAMP5 VAMP8 VCAN VCL VCPIP1 VEZF1 VIM VMP1 VPS13B VPS13C VPS29 VPS8 VSIR WARS1 WAS WASHC2C WASHC4 WBP2 WDFY1 WDR83OS WSB1 WWP2 XAF1 XIAP XKR8 XPC XPO1 XPO6 XRN1 YIPF4 YME1L1 YPEL5 YWHAE YWHAH ZBED11 ZBED5 ZBP1 ZEB1 ZEB2 ZFAND3 ZFAND5 ZFAND6 ZFP36 ZFYVE16 ZKSCAN1 ZMAT2 ZMIZ1 ZNF106 ZNF217 ZNF267 ZNF276 ZNF394 ZNF429 ZNF516 ZNF518A ZNF638 ZNF655 ZNF770 ZRANB2 ZYG11B

Column: 42003_2024_7289_MOESM4_ESM.xlsx-Fig_2f_2_xls-gene_id
Genes (772): ABHD2 ABHD5 ACTG1 ADAM8 ADAR ADGRE3 ADGRG3 ADIPOR1 AGTPBP1 AGTRAP AKAP17A AKAP19 ALDH1A2 ALPK1 AMBRA1 AMD1 AMPD2 ANKRD11 ANKRD44 ANXA5 AOAH AP5B1 APAF1 APC APOL2 APOL6 AQP9 ARAP1 ARF1 ARF4 ARHGAP15 ARHGAP26 ARHGAP4 ARHGAP45 ARHGAP9 ARHGDIA ARID4B ARID5A ARIH1 ARPC3 ARPC4 ARRB2 ASAH1 ASAP1 ATF6 ATG2A ATP11B ATP2B1 ATP5F1E ATP5MF ATP5MG ATP5MJ ATP6V0B ATP6V0E1 ATP6V1A ATP6V1B2 B4GALT5 BASP1 BCL2A1 BCL3 BEST1 BICD2 BLOC1S1 BLTP3B BNIP2 BNIP3L BRD2 BRD4 BTN2A1 BTN3A1 BTN3A2 BTNL8 C16orf54 C5AR1 C6orf62 C9orf72 CACUL1 CALM2 CAMK1D CAMLG CAPZA1 CARD16 CARD19 CARS2 CASP4 CASS4 CCDC69 CCNK CCPG1 CCR1 CD164 CD302 CD48 CD52 CD55 CD58 CD74 CDA CDC42SE2 CDK11B CDKN2D CDV3 CEBPB CEBPD CELF2 CEP19 CFD CFLAR CFP CHD1 CHD4 CHMP1A CHMP1B CHMP3 CHMP4B CHMP5 CHST11 CHST15 CHSY1 CHURC1 CIRBP CKLF CLEC12A CLEC4E CLEC7A CMTM2 CMTM3 CMTM6 CNOT1 CNTNAP3 COMMD6 COP1 CORO1A COX6A1 COX7C COX8A CPD CPEB2 CPQ CR1 CREB1 CREBBP CRISPLD2 CSF2RB CSF3R CSGALNACT2 CSNK1D CSNK1G2 CSRNP1 CSTA CSTB CTBS CTSB CTSD CTSZ CUL3 CWC25 CXCL16 CXCL8 CXCR1 CXCR2 CYBC1 CYRIA CYRIB CYTH4 CYTIP DAPK2 DAPP1 DAZAP2 DDIT3 DDIT4 DDX21 DEDD2 DENND10 DENND3 DENND5A DHX34 DNAJA1 DNTTIP2 DOCK5 DOK3 DPYD DTX3L DUSP6 DYNC1LI1 EAPP ECE1 EFHD2 EGLN1 EHBP1L1 EIF3A EIF4E3 ELF1 ELF2 ELL EMP3 ENSA ENTPD1 EPHB1 EPSTI1 ERGIC1 ETF1 EVI2A FAM107B FAM177A1 FAR1 FBXO33 FBXW7 FCER1G FCGR1A FCGR2A FCGR3B FCGRT FCN1 FFAR2 FGL2 FKBP1A FMNL1 FNDC3B FNIP1 FOS FOSB FOSL2 FOXN3 FOXO3 FPR2 FRAT1 FRAT2 FTL FURIN G0S2 GAB2 GABARAPL1 GAPT GBP1 GBP2 GBP5 GCA GIMAP4 GLRX GLT1D1 GLUL GNA13 GNAI2 GNAI3 GNAQ GNAS GNB2 GNG5 GNS GOLGA2 GPCPD1 GPR65 GPX1 H1-2 H2AC6 H2AZ1 H2AZ2 H2BC21 H2BC4 H3-3A H3-3B H3-5 H4C3 HBA1 HBA2 HBB HBP1 HCAR2 HCAR3 HCLS1 HECA HECW2 HIP1 HLA-A HMGB2 HNRNPA2B1 HNRNPH2 HOOK2 HSBP1 HSD17B11 HSPA1A HSPA5 HSPA6 IDI1 IDS IER3 IFI16 IFI35 IFIT2 IFIT3 IFITM1 IFITM2 IFITM3 IFNGR1 IFRD1 IGF2R IGSF6 IKBIP IL1B IL1R2 IL1RAP IL2RG IL6R IPMK IQGAP2 IQSEC1 IRAG1 IRF1 IRF2 IRS2 ISG15 ITGAX ITPK1 IVNS1ABP JAML JMJD1C JMJD6 JPT1 JTB JUN JUND KCNE3 KCNJ15 KCNJ2 KCNK10 KDM2A KIAA0040 KLF2 KLF3 KLF6 KPNB1 KRT23 LAMTOR4 LAPTM4A LCP2 LIMD2 LIMK2 LMNB1 LRG1 LRRK2 LY6E LY96 LYN LYZ MACROH2A1 MAP1LC3B2 MAP3K8 MAPK14 MAPKAPK2 MARCHF1 MARCHF7 MAST3 MBNL1 MBOAT7 MCTP2 MEF2D MGRN1 MIA2 MID1IP1 MIDN MIEN1 MKLN1 MKNK2 MLF2 MME MNDA MORF4L2 MOSPD2 MSL1 MSL3 MSRB1 MT-ATP6 MT-ATP8 MT-CO1 MT-CO2 MT-CO3 MT-CYB MT-ND1 MT-ND2 MT-ND3 MT-ND4 MT-ND4L MT-ND5 MTPN MYADM MYL12A MYL12B MYL6 MYO1F MYO9B NABP1 NACA NADK NAGK NAMPT NAPA NBN NBR1 NCF2 NCOA1 NCOA2 NCOA4 NDEL1 NDUFB1 NDUFB3 NEDD8 NEDD9 NFAM1 NFE2 NFE2L2 NFIL3 NIBAN1 NINJ1 NKG7 NMI NR1H2 NRBF2 NRBP1 NT5C2 NT5C3A NUAK2 NUP214 NUP98 OAZ1 OGA OOEP OSER1 OSM P2RX1 P2RY13 PABPC1 PACSIN2 PADI2 PAIP2 PAK1 PAN3 PARP14 PBX2 PCBP1 PCBP2 PCNX1 PDCD4 PDE3B PDE4B PELI1 PET100 PFKFB3 PGD PGK1 PGLYRP1 PGS1 PHACTR1 PHC2 PHF1 PHF12 PHF21A PI3 PIAS1 PICALM PIK3R5 PILRA PIP4P2 PISD PITPNA PKN2 PLAUR PLEK PLEKHO2 PLXDC2 PNPLA8 POLR2A POMP PPCDC PPP1R15B PPP1R2 PPP2CA PPP2R5C PPT1 PRELID1 PREX1 PRKAR1A PRKCB PRKCD PRMT2IP PRR13 PRRG4 PSENEN PSMB8 PSMB9 PSME1 PSME3IP1 PTAFR PTEN PTGS2 PTMA PTP4A1 PTP4A2 PTPRE PTPRJ PTPRN2 PXN PYCARD QKI RAB11FIP1 RAB1A RAB21 RAB2A RAB31 RAB3D RAB5A RAB5C RAB5IF RAB8B RAD21 RALB RAPGEF1 RAPGEF2 RASA2 RASSF2 RASSF5 RBP7 REL RELA RELT RESF1 RFLNB RGS14 RGS2 RHOB RICTOR RILPL2 RIN3 RIOK3 RIPOR2 RLF RNASET2 RNF10 RNF130 RNF149 RNF166 RNF19B RPL12 RPL13 RPL13A RPL14 RPL18A RPL19 RPL21 RPL23 RPL23A RPL26 RPL27 RPL27A RPL28 RPL3 RPL30 RPL34 RPL35 RPL35A RPL37 RPL37A RPL38 RPL41 RPL5 RPL6 RPL7 RPL7A RPL9 RPLP1 RPLP2 RPS11 RPS12 RPS13 RPS15A RPS16 RPS20 RPS21 RPS23 RPS25 RPS26 RPS27 RPS27A RPS28 RPS29 RPS3 RPS3A RPS6KA3 RPS9 RSBN1L RTF2 RUBCNL S100A11 S100A4 S100A6 S100A8 S100A9 S100P S1PR4 SAMD9 SAMD9L SAMSN1 SAP30BP SARAF SAT1 SBF2 SBNO2 SCLT1 SEC62 SELENOK SELL SELPLG SEPTIN7 SF1 SH2D3C SHKBP1 SIK3 SIPA1L1 SIRPB1 SKIL SLC11A1 SLC12A6 SLC15A3 SLC15A4 SLC16A3 SLC25A37 SLC25A5 SLC2A3 SLC40A1 SLC45A4 SLC71A2 SLC8A1 SLCO3A1 SMAP2 SNN SNRK SOCS3 SOD2 SP100 SP3 SPI1 SPOPL SQOR SRA1 SRGN SRPK2 SRRM1 SRRM2 SRSF2 SRSF5 SSH2 STEAP4 STK10 STK17B STK24 STK38 STK40 STX11 STX16 STXBP5 SUB1 SULF2 SUMO1 SUMO2 SUPT20H SUPT4H1 SUPT5H SUSD6 SYAP1 SYNE2 TAGAP TAGLN2 TALDO1 TANK TAP1 TAP2 TAX1BP1 TBXAS1 TCF25 TERF2IP THEMIS2 TKT TLE3 TLR2 TLR4 TLR6 TLR8 TMBIM4 TMCC1 TMCC3 TMEM140 TMEM164 TMEM43 TMEM91 TMSB10 TMSB4X TNFAIP3 TNFAIP6 TNFRSF1A TNFRSF1B TNFSF10 TNFSF14 TOB1 TOM1 TOP1 TOPORS TPM4 TPR TRAF3IP3 TRANK1 TRAPPC1 TREM1 TRIM21 TRIM8 TRPC4AP TSC22D3 TSG101 TSPO TSPYL2 TSTD1 TUBA1A TUT7 TWF2 TXN TXNDC17 TXNIP TXNRD1 TYMP TYROBP TZMP1 UBA52 UBALD2 UBAP1 UBE2D1 UBE2D3 UBE2J1 UBE2L6 UBL5 UBXN4 UNC119 UQCR11 USP10 USP15 USP32 USP4 VAMP2 VIM VMP1 VPS13B VPS37B VPS8 VSIR WAPL WDFY3 WDR26 WDR83OS WLS WSB1 WTAP XKR8 XPO6 YPEL5 ZBED11 ZC3HAV1 ZCCHC2 ZFAND3 ZFC3H1 ZFP36 ZNF106 ZNF217 ZNF394 ZNF429
